Paper: PMC13781593
Gene lists read by software from the paper's tables and supplementary files (Rummagene). Names were converted to human gene symbols, whatever the organism studied; row order is not kept.

Column: mmc5.xlsx-Table_S4-Unnamed_1
Genes (5): MADD, TSHZ2, SCN11A, RELN, MAP4K2
